Paper: PMC13685001
Source: Rummagene, which extracts columns of genes from supplementary tables. Genes are given as human symbols even where the study used another organism, and not in the table's order.

Column: mmc1.docx-0-Gene
Genes (5): ACTB BGLAP BMP2 RUNX2 SPP1
